Paper: PMC12455115
Source: Rummagene, which extracts columns of genes from supplementary tables. Genes are given as human symbols even where the study used another organism, and not in the table's order.

Column: mmc2.xlsx-Sheet1-Unnamed_1
Genes (142): TIMP2 PDGFC TAF5 TOP3B KLF12 VPREB3 CD6 C1QB TAPBPL ANKRD46 TRA2A SHMT2 ATF5 IRAK3 PHTF1 LRRN3 GZMK HPSE GADD45B SLC6A12 SSBP2 MOV10 LTBR BANK1 ASGR2 MEF2D BATF2 PITPNC1 NRP2 HLA-F MICB GPR132 NMT2 CDC42EP3 SERPING1 RPUSD2 SIRT4 ZNF439 PIK3AP1 DCUN1D3 MAP7 CEP57 DUSP3 H2AJ GNPAT LIN7B DNAJC19 OSBPL10 GBP1 RBP7 CCR6 CA5B NELL2 SEMA4F SLC38A1 PSTPIP2 AIM2 GRPEL2 DOP1B CAMSAP1 TCFL5 MTHFD2 GPX7 ORM1 MRPL39 VAMP5 NUP153 RPGRIP1 KARS1 TRAT1 CYBB ABL1 MAN1C1 AHCTF1 ABCC5 SOCS1 TIFA FBXL3 GPBAR1 PUS3 TXK MTFR1 C1QC LDLRAP1 BST1 RAPGEF6 BCL11B CD79A CD96 PARP1 SLAMF8 PDK4 TSPAN3 IL15 LAP3 LAX1 SORT1 KBTBD11 CEACAM1 SLCO4C1 ITPR3 SOCS3 ACACB GARRE1 BIN1 CUL1 ANKRD22 TPK1 MXD4 SLC16A10 PRPS2 DPH5 STXBP5 NT5E ZNF256 CCNG2 GNG2 SESN1 TSPAN2 TRIM21 COL9A2 COBLL1 ZNF30 ID3 FBXO6 CBX7 TMCC1 CACNA1E PRKCH CUL4B WARS1 CBY1 GBP6 MFGE8 TBC1D4 CD300A RTN2 EEIG1 RUNX2 TATDN1 PPP1R13B FAM111A
